Paper: PMC3612362
Source: Rummagene, which extracts columns of genes from supplementary tables. Genes are given as human symbols even where the study used another organism, and not in the table's order.

Column: ki2012447a.nxml--Molecule; ki2012447a.pdf-12-Molecule
Caption: glyceraldehyde 3-phosphate dehydrogenase (GAPDH) gene was carried out simultaneously using the same cDNA samples (**Table 1**)  Nucleotide sequences of the primers used for PCRMC1RMC2RMC3RMC4RMC5RGAPDH exonGAPDH intron
Genes (5): MC1R MC2R MC3R MC4R MC5R
